Paper: PMC12279241
Source: Rummagene, which extracts columns of genes from supplementary tables. Genes are given as human symbols even where the study used another organism, and not in the table's order.

Column: ADVS-12-2504187-s001.docx-4-Gene
Genes (199): CALU, TUBA1C, IRS4, PSMC5, HSP90B1, RPN1, MYBBP1A, IPO7, DSP, AGPS, NUP205, FASN, MCM4, SLC9D1, RPN2, IARS1, PSMC4, DDB1, SMC2, PRDX1, COPE, DDX17, AKT1, COPA, SSR3, STT3A, LRPPRC, TUFM, HACD3, ATP5F1B, MYL12A, HNRNPUL2, HSP90AB1, TUBB4B, RTCB, CAPZA1, MCM7, ATP2A2, PRKDC, MARS1, CCT2, DDX3X, ATXN10, RPL37A, DNAJA2, PPP1R9B, EPRS1, YWHAE, MYH9, RPLP2, TOMM22, ATP5F1A, CCDC47, NPM1, HNRNPA0, PRPF8, CSDE1, C1QBP, AIFM1, ZNF326, GLB1, VDAC1, CDK1, SKIC3, MYO6, VIM, DDX5, TUBB, HSPA9, TCP1, HNRNPK, SF3B3, CAND1, CIAO2B, DHX9, EEF1G, TUBB8, MSH6, HNRNPA1, FLNB, PABPC1, IGF2BP1, AMOT, PSMD1, SFXN1, DBN1, SLC25A11, SPTAN1, NUP210, PSMD3, SNRNP200, RCN2, PSMD2, DYNC1H1, DDX1, NPEPPS, MDN1, HNRNPM, HSPA5, EMD, SPTBN1, CCT4, HSPA1B, PCBP1, SNCA, QARS1, HNRNPH1, CLTC, PPP1CA, LARS1, MTHFD1, PLEC, CCT5, PHGDH, PSMC2, ALDH1B1, XPO1, AHSA1, PSMA5, CFL1, HNRNPU, NEFM, RCN1, XPO5, RUVBL1, KPNB1, PSMC3, DIS3, RPL10, NDUFS1, ABCD3, HSD17B12, ACTN1, LMNB1, GART, SEC22B, TUBA1A, SPTLC1, SEC13, GAPDH, YWHAQ, FLNA, GCN1, HSPD1, XPOT, MYL6, MYH10, YME1L1, RUVBL2, SLC3A2, GOLGA2, PSMC6, MSH2, RBBP7, MCM6, ACTN4, ACTG1, COPG1, CCT8, CSE1L, TMOD3, COPB1, AIF1L, EIF4A1, KRT18, TSLIG3A, DDOST, PCNA, IPO9, DARS1, VDAC2, NCLN, SERPINH1, MCM3, IPO5, CAD, SMC3, RPLP0, TRIM21, PGRMC1, TMPO, TRMT10C, IMMT, UQCRC2, EEF1A1, HNRNPF, ATP1A1, NUP93, DNAJA1, SMC4, HSPA8, GAN, TJP1, PSMD4, TUBGCP2, NSF, EEF2, HNRNPDL, CCT6A
